Paper: PMC9874699
Source: Rummagene, which extracts columns of genes from supplementary tables. Genes are given as human symbols even where the study used another organism, and not in the table's order.

Column: fnins-16-1058359.nxml--Gene
Caption: SVs (79 mapped genes) was therefore identified exclusively in the 10 probands (Tables 1A, **1B**)  The remaining 37 SVs identified by PacBio by not confirmed by Illumina found in 10 probands but not in 5 unaffected relativesPNPT1PHACTR1PRKNDNAAF5KCNT1PRKG1WARS1GABRB3NBASGALMEXOC6BTET3TTNGLB1RSRC1SLC2A9GRXCR1LRBAPRLRARSBLAMA2ARID1BSMOC2MAGI2ABCB4FBP1PACS1PAK1SCG3SCAPERWWOXPIGNGSSKCNJ6CRYBB1DMDATRX
Genes (37): ATRX, GSS, GALM, SMOC2, CRYBB1, GABRB3, GLB1, LRBA, PACS1, PRKN, EXOC6B, FBP1, NBAS, MAGI2, SCAPER, DNAAF5, WWOX, ARSB, KCNT1, ARID1B, PNPT1, TET3, SLC2A9, PIGN, GRXCR1, RSRC1, PAK1, PHACTR1, SCG3, WARS1, KCNJ6, DMD, ABCB4, TTN, PRLR, PRKG1, LAMA2
